Paper: PMC4602270
Source: Rummagene, which extracts columns of genes from supplementary tables. Genes are given as human symbols even where the study used another organism, and not in the table's order.

Column: srep15119.nxml--Protein_names
Caption: superfamily that can mediate cell proliferation and apoptosis36. In our SWATH analysis, fourteen proteins (**Table 2**)  Summary of differential proteins discussed in the Discussion section of this manuscriptABCA1BHMTCNPCTSGCYBBDGKZHPGDHSP90B1ITGAVMEMO1PFKFB4PLCG2POSTNSTAB2ACOT1ACOT8ACOX1ACSF3CPT1ACRATFABP7FADS1GLTPHMGCLKITLYNMECRNDUFS6SLCO1A2SMPD4THEM4COMTDDCGAMTPAHHSP90AA1LUMPRKAA1
Genes (38): HMGCL GLTP ACOT1 GAMT ACOT8 PFKFB4 FABP7 KIT CPT1A MECR HSP90B1 DGKZ CNP SLCO1A2 LYN STAB2 HSP90AA1 ACOX1 CTSG POSTN ITGAV HPGD ABCA1 PLCG2 COMT BHMT ACSF3 DDC FADS1 PRKAA1 CRAT SMPD4 THEM4 MEMO1 NDUFS6 LUM PAH CYBB

Column: srep15119-s2.xls-Supplement_Table_5-Unnamed_1
Caption: Supporting tables
Genes (195): COL1A1 MRPS18C PRKAR1A TMEM11 DAP3 EXOG ACOX2 BOP1 DDC CA9 ASPG MRPL19 KIT CYP3A7 MRPL2 OSBPL9 AARS1 PISD PLEK HNMT MEMO1 MRPL15 QRSL1 SMPD4 FABP7 KIN MAPKAPK2 PIPOX FAH EXD3 MRPS34 FKBP10 MRPL39 FBLN5 MRPL13 PLXNB2 RNLS NDUFS6 AHSG TPT1 POSTN ITPA CARHSP1 PEX6 MRPL24 BHMT MRPL23 NDUFS8 MRPL21 SPINK7 ADAP1 STK16 GFER PDCD4 RPL18A MAPRE1 MMRN2 HSP90AA1 PRKAA1 IDS CSTB METAP1 HMGCL VPS13A DPF2 DHX30 HSPA5 SORL1 MCTS1 PLBD2 NUP155 SMNDC1 KRT8 TM9SF4 MRPS35 GLTP RAB24 SLC25A25 PITRM1 FMO3 EML4 ATP6V0A1 RFC1 RAE1 TJP3 MRPS10 NLN MRPS31 COPS2 TIMM23 HSPA1A FN3K DMGDH MECR NADSYN1 HSDL1 CTSG HIBCH SMYD5 LAMTOR5 HMGCS1 HSP90B1 ELOC NT5DC3 CRAT MRPS27 FETUB ABLIM1 IYD STAB2 ABCA1 MRPS22 SLMAP GSTA2 BBOX1 MAOA MRM2 USP4 GCHFR CDC42BPB KYNU PGPEP1 SUPT5H MRPS9 POFUT2 MRPL53 TXNDC12 MAX SLCO1A2 GSTM2 NDUFA12 NEFL PAH CNP NDUFAF1 CNDP2 RHOT2 IFI30 DNAJA1 ACOT8 PLCG2 FAM114A1 OGN USP15 ITGAV MRPL10 FASTKD2 HPGD ADH6 MRPL55 FUCA1 ABHD5 HPGDS PAOX UQCRH COMT ENO3 SLC2A5 ABHD6 LSS MRPS16 DHRS7 KRT5 HSD17B7 SPP2 NIF3L1 BAIAP2 RPA1 GFPT1 NDUFA8 NUS1 CMPK2 CPT1A ALDOB LYN ACSF3 VKORC1L1 SURF4 ATP6V1H PTCD3 MRRF UGT2A3 ERP29 FNDC3A FADS1 TFRC MRPS17 FSCN1 OSBPL11 MRPL42 THEM4 FOXRED1 RAB6A MRPS7 HPCAL1

Column: srep15119-s2.xls-Supplement_table_9-Unnamed_1
Caption: Supporting tables
Genes (6): GAPDH MAPK6 MAPK1 MAPK14 MAPK9 MAPK11
